Paper: PMC5498475
Gene lists read by software from the paper's tables and supplementary files (Rummagene). Names were converted to human gene symbols, whatever the organism studied; row order is not kept.

Column: table_1.xlsx-Table_S1-Supplementary_Table_S1_Gene-based_association_results_for_startle_latency_in_the_Grady_cohort
Caption: Click here for additional data file
Genes (2014): STARD13, DMXL1, ACTC1, OLR1, CTBP2, BMP6, CFAP45, GGCX, KLRC4-KLRK1, EGFR, SIAH2, PRKCE, CNTNAP2, TAFA1, ZNF292, CDC20, TMEM163, ADH1A, ENTPD2, MSANTD3-TMEFF1, HLA-DRA, WIZ, DOK5, TMEM150B, ABHD11, ENTPD6, NHERF2, TRIM16, TSEN34, PDE4B, HNRNPF, SHLD1, S1PR4, RORA, CHTOP, CYB5R2, NLGN1, PRAMEF2, DCAF10, CTXN1, ATP6V1C1, MTMR9, VPS41, MAP3K7CL, RPL29, SULT6B1, FRMD4A, FXYD4, KIF3C, SLC3A1, KSR2, BABAM2, GPD1L, HBA1, SHANK2, FBXL17, MAFF, FOXL1, TAS1R1, RALYL, ARHGAP26, OR12D1, TYR, RABL3, HPGD, MYLK4, CDH11, RPTOR, RPL9, ABCC1, KLRC2, CRELD2, COL19A1, SACK1A, WDFY4, ZIK1, G6PC2, NACC2, FHOD3, SEMA4G, IQGAP2, NIPA1, NFIA, TMEM50A, JHY, ZNF783, DSC3, CCL25, FOXK1, RTL1, URM1, SNED1, COX7B2, PLPPR1, FCGBP, MAP3K1, RAPH1, CFAP61, OR10W1, LZTS2, TMEM250, OR7A5, PERP, AKT1, OR5D18, SLAMF9, ST3GAL2, CREB3L2, ANKHD1-EIF4EBP3, BFSP2, GK5, ABLIM1, SPSB1, CAVIN4, C16orf89, INO80C, EGR1, KLHL3, COL22A1, DNAAF1, SYNE3, COL13A1, BLID, ANKRD30B, DOCK4, ATF2, ADAM12, KLHDC4, RPGRIP1, ST6GALNAC5, UCMA, TCHP, SLC37A1, HSDL1, ST3GAL1, LRTOMT, ADH1B, MOCS2, LRBA, RYBP, GFRA2, TMEM132C, PCDH15, SEC14L5, FOXJ3, ZNF461, PADI3, HECW1, ZRANB1, AMFR, PAFAH2, TMEM71, ABCA1, CHRNB4, ATP2B2, CHST14, PWP1, TMEM175, NRIP1, TEX15, AIF1L, SKP2, TBC1D1, DGKQ, PARVA, PADI4, PLA1A, ITGA1, CMIP, IL40, FASTKD1, SIGLEC6, IRAG1, GTF2E1, TMEM52B, PAIP2, PDE11A, SPTLC3, PAK5, KMT2C, FBXL19, SEMA6D, OVCH1, EML6, PROB1, MDGA2, STYK1, ZBED4, DNAAF11, RBM20, CNTN4, E2F1, CCDC149, ANKRD53, DDX1, RPL32, KRTAP5-5, SLC16A13, ANO2, PPEF2, SLITRK1, STX12, SLA, ACY1, GNA14, DHX34, REC114, PSME4, SNRPB, KCNK10, VPS13A, SHISA9, PLIN4, LENG1, PCDHB7, SULT1E1, MS4A4E, ZSCAN5B, COL4A1, POC5, TRERF1, EBF2, SEZ6L, ALDH5A1, CALHM3, SNX29, IFI44, TNS2, OR7A10, ERI3, AHNAK, DNAJC4, SSUH2, DAW1, ABTB2, BMS1, FAR2, NCALD, CLEC4M, UGCG, AURKA, PTPRS, TMEM9, CACNG1, OVCH2, ADCY9, SLC6A12, MPPE1, KYNU, BMP2K, RAD9B, MSR1, TRAPPC11, WFIKKN2, SPRYD3, RNF144A, LSG1, CDIN1, DNAJC6, OR2L2, NR1H2, PARP6, GLRB, C5AR2, ADCK1, HIVEP3, CHI3L1, G6PC1, ADAMTS19, ADGRV1, ECE1, DNAH3, LYVE1, CSMD2, FLRT2, CNP, TMEM231, CYP7B1, TNNT3, ATP11A, CEP152, SYNPO2L, AIF1, ZNF282, GPR6, BAALC, SPTBN1, IQCJ-SCHIP1, SEMA3C, NOC2L, NFASC, GJB6, VWA5B2, SWI5, MYBPHL, PTPRR, MGAT5, PPM1H, MAD2L1, NPEPL1, ZFHX2, SENP1, ZNF491, EYA4, SLC24A3, HEYL, SEMA6C, GALP, FTO, ALG12, CFH, RAD50, SDC2, KIAA0825, BRD8, GFI1B, C20orf144, DEXI, MATR3, SULF2, STAB2, TGFA, FAM167A, ZNF365, MAT2A, PIK3R6, POLR3G, OR2L3, FBXO25, FCN3, PRSS8, CALML3, PRKAG2, XKR4, MIA3, EBF1, AGBL4, FBN3, BMPR1B, TESMIN, CPNE2, MAPRE2, CCNJL, MPZL3, CD209, BOC, PHLDB1, MYL6B, MAGI1, BTNL2, PPIG, DDAH1, SLA2, NCLN, TDRP, RHD, CACNA2D4, CDK4, MMRN2, SCRN2, TMC6, KBTBD3, TRG, IRX3, OR11A1, SRRM2, GCM2, MCTP1, BMPER, VPS29, MARK1, RET, KCNE3, MYSM1, CAPN13, PSRC1, MYOZ1, HLA-DMA, SMARCC2, CCT6A, ADAMTS18, SAMD4A, ATG10, DNAJC2, ITPA, AP5Z1, RAPGEF6, GASK1A, SPATA24, ZNF354C, TAOK1, CEP126, OSTM1, JSRP1, TFAP2A, VLDLR, SLC5A8, VRK2, FAM171A1, GLCCI1, WASHC3, ASAP1, ANO4, ODAD4, FHL2, FOXF2, DOK7, RALGAPA1, CCND2, MSH6, PAQR5, POLR1A, IPO8, ULK2, MPZL2, THSD7A, TSPAN19, RFX7, KCNA7, ZNF441, MRTFB, LRMDA, CDCA8, MMP17, CD247, PADI6, FAM3D, SIRT5, ZBTB48, ZNF839, C12orf43, TNFRSF21, WDR7, MACROD2, CALML5, PCDH10, ZNF646, PRKN, ERCC5, OR2J1, UBE2K, ADAMTSL5, TADA2A, ODAD2, ATXN1, ARHGAP24, KANK1, ISCU, MAP7, OTUB1, USP29, FFAR3, OR2L8, DNAH11, NEBL, ACP1, SDK2, GLRX2, ZNF793, PTK2B, NTHL1, HOXA13, GALNT10, RAMP1, OMA1, ARHGEF16, FOXF1, TSBP1, SHISA6, MYO3B, LRP1B, CDON, RNF150, SEMA3A, BAAT, ESRRB, LRRIQ1, SLC16A9, NT5M, FUCA2, PPARG, STXBP4, KRTAP5-2, COA6, TRIM11, DHH, IFI6, R3HCC1, MORF4L1, ORAI3, ATP2B4, VAC14, TBCD, EDEM2, TENT4A, KIAA0232, TMEM132D, HNF1B, STAP1, ALDH1B1, PHKG1, PCBP4, KIRREL3, GJA3, BRIP1, TOX2, IGF2BP2, MYMK, UST, KLHL36, ANAPC15, USP10, MYBL1, KAT8, MRAP, PIK3CD, C1QTNF8, GNAL, FAM162B, TTL, GCNT4, EPHX3, SDR9C7, SLC52A3, SHH, TGFBI, HLA-DMB, SP4, LCP2, FGR, CSTF1, P3H1, NOS1AP, HLCS, MAPK6, STX11, DHFR, SRGAP1, SDC3, HS3ST4, NPC1, WFDC1, PTGER2, TRIP4, SLC28A1, NDST1, TEKT1, MYO5B, C4orf36, ADARB2, WDR1, UGT8, PAX5, PALLD, BBOX1, TIAM2, TRHDE, SPINK5, EPHA3, KLHL6, RUNDC3B, RPA2, FAM222A, NMUR2, CDK1, SPRR4, RHBDF1, BACC1, KCNQ3, CNTN5, KARS1, RASAL3, FRYL, RO60, PRAMEF11, QTGAL, ACACA, RIN3, RELL1, ITGA2, PDYN, MTSS2, CNTN3, RHCE, PXDC1, MYL6, HHAT, DPP10, CPT2, OR2J3, ADGRE3, DACH1, CARD18, SPAG4, CCN4, IL12B, FOXN3, ECSCR, CASS4, RETSAT, ABCB1, DMRTA1, C1orf52, AMPH, PPP1R14C, WWOX, TRIM71, EYA3, MSH3, RASGEF1A, TMOD1, APOL3, TBX10, ZNF444, L3MBTL1, SMYD3, ERRFI1, WHAMM, ADCY8, SYNE1, TUBA1A, SYTL1, PSME3IP1, PSD3, TNFAIP1, SIM2, TSPAN31, NSMCE2, LFNG, CPXM2, RMC1, MYH1, SP6, GCNT1, AFAP1L2, ZNF618, EXOSC4, DNER, DCDC2C, FCRL3, UNC13C, RTN4, SPACA7, HHIPL2, CRACDL, ZNF202, CLDN3, IQCN, KRT19, BAIAP2, INHBA, NME8, TSPAN14, ARFGAP1, ZNF567, PIK3AP1, MATN3, BAHD1, KAZN, MIS18A, FAM110C, LRRC46, ZNF107, STIP1, ELOVL1, ATP8B1, GRWD1, TREH, SPRING1, ADAM8, MZB1, PRRC2A, NCOA4, HOMER2, KIF26B, SPON1, ST3GAL3, MIER3, MICAL2, SPC25, CELSR2, DTD2, GPR63, FRMD4B, THBS2, AK5, TNS1, PRDM11, SLC4A11, NAAA, MRPL50, ABCA4, NACA2, GPC5, CHI3L2, LIG1, NSUN3, RAB28, CACNA2D1, SEMA6B, ACSL6, PHACTR2, VWC2L, CIITA, MTURN, RNF41, FAM76A, CREB5, NAA25, RBBP9, PRDM4, CAPS2, CDK19, VPS72, SYNDIG1, ST6GALNAC3, DNAJC18, GBP3, LYPD6, ABHD14B, KCNE2, COL2A1, RHEBL1, CPB1, CFAP206, MPP4, EPM2AIP1, HAPLN1, ANK2, GSTCD, CNOT3, CTNNA3, CAMTA1, PPP1R3G, FAM89A, TSPEAR, KCNV2, CUL1, STPG1, NDUFA7, LTBP1, EED, OSTN, CNBD1, ZDHHC20, DYRK1B, ODAD1, NUDT12, ZNF668, PRDM2, LAMC3, ROBO2, DUXA, TMX4, KDM5A, DSC2, SLC2A14, DCLK2, PTPRK, RBP5, SCTR, PTTG1, DOCK1, PMPCB, GRIK4, DNAH10, GALNTL6, CD300A, GLB1L2, BEND3, PCLO, IL22RA2, PDIA5, SNTG2, SORCS3, STIM2, RYR3, SDR42E1, SDHB, MCF2L2, TJP1, PTPN14, MGAT5B, POU5F2, GDF1, TLCD1, CHST11, CFAP141, PRB4, RACK1, OR5D16, SACS, ABCC3, GPLD1, CNTLN, APBA1, POPDC2, MYT1, NALCN, MACROH2A1, DDN, OR2AJ1, CCDC73, ZNF582, CLCN1, ZNF134, MRO, PPP2R2C, PPIC, RAB38, PDE1C, SOX6, SLC7A5, HSPA4, CXCL13, VAPA, AMH, TSPAN17, IFT20, NLRC5, SNAPIN, SLC27A4, MYO16, POLDIP2, TMEM25, GCNT2, DOK6, GALNT16, FGD3, AEBP2, PREPL, OR6S1, RTRAF, TMEM183A, TBC1D7, NUDT22, FOXO6, NT5DC3, FLRT3, CDCA2, NALF1, AGPAT5, MACROD1, NTRK3, OR2T8, PER3, SORCS2, ALS2, PLPP3, NCR3, RPS28, ZNF611, BTBD6, PSMG3, ACTMAP, LYRM9, CRYBA4, RGS9BP, TRIM33, MEP1B, TBC1D22A, GDAP1, NLRP13, OBI1, PPARD, NPDC1, ENTPD3, MEOX2, PRAG1, LRFN3, ALX4, TTLL5, PRICKLE2, ENPP6, EEF1AKMT3, IKZF4, MEMO1, SOD2, PPP2CB, RGS6, SORBS2, ZNF382, MTRES1, GRHL2, SV2B, LOX, LYSMD1, ICA1, PTPRT, CSF2RB, PFDN1, HIKESHI, PI4KA, PIP4K2A, CYLD, KRT15, DTD1, L3MBTL4, STK32A, KIRREL1, MSANTD4, MBP, IL33R, GLDC, GPC6, RIMS1, TMEM14A, KCNJ3, TSGA10IP, NDFIP1, FSTL5, RRM1, CDH2, CRH, SMNDC1, ATP8A2, PTCHD3, FFAR1, THSD7B, NAV3, THEMIS2, PLCL2, FOXC2, TSPO, RFX8, DNTTIP2, YAF2, MCHR2, RANBP3, SLC8A3, GLTP, GABRA6, MLPH, NAALADL2, KRT36, MRPS9, PDE4D, EIF3M, DNAJC5B, FAM47E, APOL4, LEPR, SHC2, ALDH3B2, GID4, GPR176, RPGRIP1L, NLRP5, EGFLAM, XAF1, GRAMD1B, CYP27B1, CNTRL, MINDY4, WNT11, POLD3, CHST5, NEGR1, RNF213, TEAD1, PTCD3, MGMT, TGOLN2, KRT1, CX3CR1, HOXC4, POU2F1, RYR1, NPR1, GUCA2A, MPDZ, AJAP1, NADK2, ZCCHC24, PCGF3, VWA7, OR5L2, CXCL8, CCR7, CPLANE1, CDCA7L, PCDHB10, ARHGAP25, CENPC, RBFOX1, ZNHIT6, SYNGR1, CDH13, TM9SF3, C1RL, CCKAR, DCC, GAK, FREM3, SLIT3, NID2, GAP43, CRTAM, ANKRD27, HBM, IL18BP, RMI1, EIF1AD, ATF6B, RANBP9, CACNB2, SIGIRR, WIPF3, XYLT1, ARSB, SLC10A4, VARS1, GMEB2, TMEM184A, SAPCD2, B9D2, ACTBL2, SPAG1, PLXNC1, IQSEC1, AKIRIN1, AIPL1, MYO9A, PTPRU, BIVM, HTR1F, BRF1, PATJ, BRD4, CHIT1, GRHL3, THADA, TMEM209, MTMR7, AIRIM, ANLN, EPB41L4A, TMTC1, SUPT6H, FBL, GULP1, GALNT11, VAT1L, NAPSA, TAGLN2, NAV2, COLEC12, NRXN3, RIOK1, DSG1, KLHL17, DNM3, CDX1, BST1, CADPS, TLL1, TRMT11, CELF6, CD22, XPO7, ILF2, RPS26, GIT2, NECAB3, EN2, ADGRF3, SHQ1, GUCY2D, MSRA, ANKRD28, TMEM92, SIK1, IMMT, CHCHD2, ARHGEF37, PKP3, POU6F2, OR10G6, SUMF2, ULK4, SLC36A3, DLG2, SLC2A6, STING1, JAZF1, PCDH12, CSGALNACT2, ADAMTS17, LANCL2, CSF1R, ACY3, PRKCB, TMTC2, PRKD1, CIAPIN1, PCDHB14, MAGI3, ADAMTS12, SH3GL3, TMEM108, TAFA2, NAGPA, FGD5, COL21A1, DOCK8, NFATC1, STX18, CDA, LMBRD1, WDR35, ZNF440, ESRRG, HS6ST1, GNG7, HAL, FAM124A, FZD6, TMEM222, OR2C1, ADAMTSL3, PRKAG1, NFAT5, EEF2K, UGDH, ZNF398, CAT, SEMA4D, SLC4A9, ENGASE, CFAP58, C6orf62, CREG2, COTL1, TIGAR, KMT2A, KLC1, RIPK4, ZCCHC7, PARG, IFI44L, HBA2, GLB1L3, STX19, OR4L1, OBSCN, DRC11, CHST8, NRXN1, PMCH, UPF1, POLR2D, TTC36, MORN1, CHST10, KRT77, PRKCH, GABRA2, LAPTM4A, GFRA3, KCNJ5, MEIS1, STK32B, NME5, PLA2G4C, TDRD12, CEMIP, SGCZ, LDLRAD4, ERICH6, FNBP4, C9orf40, SLIT2, ANO3, RAI14, RHOU, B3GLCT, UBASH3B, MACIR, TNNI3K, NAGK, CTPS1, SLC12A6, DHX8, LURAP1L, NUMA1, BBX, MBIP, SOWAHB, TTC21B, FAM20C, FKBPL, SERPINA5, COQ9, SF3A2, NKAIN3, PKD1L2, PSG7, DOK4, HSD17B2, TRPA1, NUP210L, TNFSF15, MEAK7, DLGAP1, ADAT1, PABPC4L, GAL3ST3, FBLN5, OPCML, DHRS7C, KDM4B, FERRY3, TTC7B, SRGAP3, CAND2, PTN, ZNF583, CPT1A, STX1A, SCAF11, ATP2C2, TAF3, GRIK2, PROS1, ADPRH, EDAR, TINAGL1, FNIP1, PCDHB16, HADHB, MUC3A, LUC7L, SLC44A5, GRAMD2B, SLFNL1, IRX1, PLIN5, LHX4, CLSTN3, ENOX1, POLR3F, MAD1L1, ZNF354B, ATP13A4, SLC7A1, MYOF, ADORA1, ARL15, CACNA1A, EDEM1, CMYA5, SLC5A5, SGCD, TENT2, MOV10L1, NRAP, PLCB4, PKNOX2, PIBF1, GRIP1, SYT17, POLR3K, COQ8B, CREBL2, POLR2C, UBR3, GLOD4, MARK2, FARS2, KLB, NLRP8, SELENOT, HDAC9, CCBE1, CACHD1, CDK5R2, KRT13, CRACD, MYO10, DLG5, ASIC2, MBOAT7, ATG4C, KCNB1, ITPKC, EXT1, SAPCD1, KRTAP10-1, FAM135B, LRPAP1, RASGEF1C, IPO7, KLHL40, NIPA2, TECTA, MRPL35, TMCO5A, LRP12, PRDM8, ASTN2, ELOB, NENF, SETD1A, PLD1, MAP3K6, DACT1, C8A, UCHL5, TMC8, RBPMS2, NIPAL3, SP3, PSMD14, GP2, COL26A1, GABRA1, CALN1, CD82, OSTCP2, SFRP4, ALOX12, COL4A2, TMEM119, KBTBD8, TRPT1, BCL2L14, HELB, OR10G8, LINGO3, FGF1, GFRA1, DPF3, CACNB4, VEGFB, LTAP1, BLTP1, MFSD6, FBXW10B, PLEKHN1, HS3ST1, CDC42, PRSS36, SLC24A4, KCNMA1, EMP2, SFMBT2, KIF25, TENT5B, MSMB, LARGE1, NPW, ZBTB38, KRTAP5-4, CHRDL2, DNM1, IQCE, RAB12, RREB1, CEP83, ACTR6, FTMT, MKRN1, PCDHB15, MTUS1, NCAM2, TIMM44, CASP7, RIMS2, HMBOX1, CKMT2, HNF1A, NKAIN2, TEX261, ADGRF5, ADAMDEC1, SYT1, IGSF21, PITPNC1, NMT1, KCNA4, ZP4, SPOCK1, MGRN1, BRSK1, CASP2, IPO11, ACO1, HJURP, PCDHB8, MSANTD1, PALM2AKAP2, CRYBA2, CLEC16A, CCN5, LRFN5, SRD5A1, PADI1, UBE2D2, HIVEP1, ZNF559-ZNF177, KRT25, CCDC81, GRIN2D, GHRL, BRAT1, UTS2, HTR5A, LSAMP, ROR2, LNX1, ERG, MBLAC2, TMEM132E, ABHD14A-ACY1, SETD9, ROS1, EDIL3, CASQ2, TMEM91, SPRED2, CETP, GPN3, TMC4, ZNF385B, EPHB2, MUC16, FBXO39, PIWIL3, SLC2A9, TRIM17, IL34, ALCAM, ALDH3A1, SLC14A2, MTA1, PRSS33, OR10G9, PTPRD, DCUN1D5, DISC1, DAB1, CCDC69, SNAPC2, CSMD1, SLC6A13, BCL6B, SH3RF1, MRE11, ZBTB20, ARHGEF19, ERBB4, PTTG2, TPM3, OTOL1, BRAP, TXLNB, KCNAB1, M6PR, PKHD1, KNG1, FRMD1, CALCOCO1, NUDT19, TTC8, RNF145, SHARPIN, ADIPOR2, RBFOX3, PIMREG, ELMOD3, RYR2, TMEM114, PGBD4, LMF1, NEMP2, MAFK, NAP1L1, CHP2, CHMP1B, TPGS2, PARPBP, CHRM2, ETNK1, SLC25A51, SH3YL1, AGBL1, METTL13, CRYGD, SUPT3H, ABCA2, CDKL3, CDC73, TMEM94, MSRB3, MPPED2, ZNF189, FBXO43, IGFL4, SLC9A9, HNRNPK, NABP2, RTN4IP1, ELFN1, ARHGAP15, KIF13B, EIF4E1B, CFAP221, PPFIBP2, LRG1, AK3, VCAN, GNG12, FGF23, SOX9, HSPH1, DNAJC7, NUDT8, CST6, MRGPRX3, LYRM4, ITGBL1, SV2C, KLF17, SCMH1, EMC7, ALDH1A1, ATP2A2, RNFT2, LST1, DCLK1, TRIM55, TGFB1, NRP2, NTRK2, MEGF6, SLF2, CPLX1, PRSS53, PLCD3, TUBGCP2, IRS2, ZNF529, RAB3IP, NEURL1, POLR2K, GNAS, TRNP1, OR4K13, ZNF114, TINAG, FPGT-TNNI3K, DCLK3, VN1R5, C5AR1, FHL3, GXYLT1, TRIM52, BIVM-ERCC5, ETV4, FLT3, H3-5, SEC13, ANK3, AKAP6, MAGI2, CACNA1G, ZNF143, C2CD4C, DELE1, SSR3, FRMD5, GPSM3, HLA-DPB1, GNLY, TCERG1L, LMBR1L, CELF4, SNRPN, TPH1, NRG1, AGAP1, CTSC, NCOA2, ATG2A, PIK3R5, CNDP1, SART1, ROR1, RAVER2, PDGFRB, NCF4, HNRNPC, CKAP4, METTL1, SNRNP70, PROCA1, OAZ1, SLC23A1, SREBF2, LRRC8D, C1orf105, TRPM8, GLRA3, ALKAL2, PIEZO2, FIGN, SPP1, OR2L13, NDRG3, FRAS1, SGK2, SH3BP4, H3-4, RNF149, MTG1, TMEM44, ZFP36L2, ZNF672, GADD45A, PTPN11, TIMMDC1, NUP37, NCOR2, PLCB1, SYNPR, RNF157, OR10C1, ARHGEF18, TIFAB, DNASE2B, GPAA1, GYG1, ELL2, FSD1L, GADL1, EXOC4, SLC43A2, MAP2K5, MRAP2, ANGPTL5, IGF2R, CATSPER1, ID2, MEGF11, SOX30, CCDC102B, PLK5, LAMA2, SDF2, IL18R1, SOX5, ANKDD1B, TGM6, FGFR2, LDAF1, KRTAP5-3, CFAP54, EXOSC3, DLEU7, B4GALNT3, RRAGD, ARNT2, ADIRF, GNAO1, CNGB1, PALS1, PLSCR5, B4GALNT4, HDAC11, ABLIM3, CDH8, AGO2, PCDHB6, LIN28B, RPL23A, SF3A3, CBFA2T2, MAGOH, INSL3, TLL2, GCLM, ELAVL1, CAMK1D, HBQ1, FOXJ1, SAMD3, NLRP4, FUT7, ADGRD1, CCR3, TSLIG3A, NPTN, MAF, SHC4, LHX8, REEP1, MS4A18, FNIP2, DHFR2, KLHL21, KLF15, PPP1R3B, EXT2, GM2A, KL, VAMP4, FGGY, CCDC144A, FERMT3, IFI16, CACNG7, C1orf50, PPP3CA, AKAP11, RER1, PDE10A, NIN, KLHDC10, SBSPON, BIRC7, JAML, HINT3, CAPRIN2, TRMT9B, FKBP11, TRA, BTBD9, SYT13, RCC2, OASL, NKAIN4, TRMT10B, MALRD1, IL19, OR10G4, SLFN14, CTNNA2, HNRNPA0, SCAF4, TNFRSF13B, RPS6, PHC1, TVP23A, RAB34, LTA4H, THRB, MPL, ANKRD29, ARHGEF3, PEAK3, RXRA, PRDM16, DPYSL3, NRG3, ANGPT1, IGF1, ZNF530, PCNX2, HNRNPCL1, CCSER1, KCNMB4, UQCC1, ALOX15B, ADGRG1, FAM216A, HPSE2, KRT7, FEV, CZIB, PCDHB9, GNA15, LRRC4C, TRIB2, DRC8, ZMAT4, ZNF212, B3GALNT1, AFF4, DPYS, GRM5, NNMT, ALPK3, BANF1, RAB30, GOLGA2, RIT2, CTNND2, IGL, EPHA10, RCOR2, FSTL4, TG, ESYT1, THSD4, AMER2, CYP4F22, SMAD9, TGFBR3, HHATL, LYZL2, RAD51B, CLVS1, CBFA2T3, ABHD15, TLR4, MROH2A, ZIM3, RNF14, PLA2G6, CACNG4, GPA33, ADGRB2, GEMIN4, TERF2IP, CNTN6, CALB2, LIMK1, SNX24, EHD1, SLC2A13, LOXL2, SAMD11, POGLUT1, DSCAM, TMOD4, LIAS, WNT5A, PCDHB13, SLC45A4, GPR83, OSBPL6, MRPL23, C5orf63, CCDC13, EEF2KMT, CACNG8, FOXQ1, MAF1, MRPL43, MS4A15, FUBP3, CYC1, GNPDA1, SMPDL3B, ECI2, ZNF692, SLC35F1, RPS6KA2, OR5L1, ASPH, DRC1, LRRTM4, TENM4, RASGRP3, ANKH, FUT9, ANXA6, PRKCA, ZNRF2, CAMKMT, STMN3, GDF5, DCANP1, PLB1, MLH1, DAPK1, AGAP2, PDE4C, ZAR1, RADIL, ATP6V1D, ERICH6B, TMEFF1, BCL10, ACTL10, PAOX, TSC2, TTLL12, STAU2, C8orf34, LIPT2, CLDN19, TLCD3A, ARID2, CD69, TMEM65, COL9A1, TFCP2L1, ZNF217, SULT1C2, CELA3A, LDLRAD3, WNT1, C17orf78, KLRC1, CSGALNACT1, TRAPPC12, DOCK2, ECHS1, SNCG, DZANK1, HEG1, PDCD5, TMEM97, CARMIL1, SHROOM3, DENND4C, SGCG, NQO1, KATNAL1, ARB2A, SLC16A11, PRXL2A, IGF1R, CEP170B, GRM8, PTCHD4, SNRNP25, TMCO4, HIF3A, SLC35A1, ARL13B, PDGFRL, CDYL2, DEPDC1, CHN2, FMNL2, BPI, OR4Q2, WT1, PITPNM3, CXADR, GLIS3, LAMTOR1, SDHAF3, GLYATL3, JAK3, TNXB, AMMECR1L, KCNIP4, GUCA2B, ALG1, MYH9, SCNM1, NCOA3, PLEKHA7, COL23A1, METTL24, SIVA1, RGS5, GRIN2A, GALNT14, GAS2, XKR8, SVIP, CELF2, NDRG1, COL25A1, NELL1, SAAL1, RNF121, GPR85, KLHL1, VPREB1, WASF3, PTPN4, DRC2, MYBPC1, SYCP2L, QRSL1, SLC39A12, SLC6A7, IGSF9, VMP1, NOL7, TAF1A, OR4K14, EIF2B3, PCLAF, ZNF177, KCNIP1, LMBR1, LINGO2, PPP1R8, EPHB1, RASGRF2, JARID2, DNAH9, KANK3, SPRR1A, GALNTL5, ALDOB, GABRB2, SLC12A2, TNFAIP8L2-SCNM1, USP24, COL16A1, MTUS2, ITPR2, SLU7, RWDD4, RBM44, SPRR3, GLIPR1L1, GPRIN3, ZFAND3, INSYN2B, NR1H4, NOTCH4, WNT4, HSPBP1, OR2B3, FHIT, LYSMD3
